Paper: PMC7217930
Gene lists read by software from the paper's tables and supplementary files (Rummagene). Names were converted to human gene symbols, whatever the organism studied; row order is not kept.

Column: 41398_2020_827_MOESM5_ESM.xlsx-WDD_potential_novel_PND_drugs-Gene
Caption: hubs are potential drug targets since they may influence the expression of several other genes5**2**  Table S2
Genes (145): ACP1, ADA, ADAM10, ADRA2C, AGT, AHR, AKR1B1, ALOX15, AMBP, ANXA5, ANXA6, AOC3, ATG5, BEST1, BLVRA, CACNA1H, CALCA, CASR, CBR1, CBS, CCKAR, CCNB1, CD14, CD33, CD34, CD40, CDH1, CDK4, CDK9, CDKN1B, CEACAM5, CETN1, CHM, CLCN1, CLEC7A, COL2A1, CRTC1, CSF1R, CTLA4, CYP17A1, CYP19A1, CYP1A2, CYP2C19, DCLK1, DCX, DLD, EIF4G1, ELANE, ENDOG, ERBB2, ERBB3, FASN, FN1, FST, FURIN, GDF2, GJD2, GLP1R, GPER1, HDAC2, HDAC3, HDC, HIF1A, HMGA1, HOXA1, HOXD13, HSD11B1, HSPA5, HSPB1, HSPG2, HTR3A, IDO1, IDUA, IGF2, IL13, IL3, IL33, IMMT, INPP5D, IRF6, JPH3, KCNH2, KCNJ2, KCNN4, KLK3, L1CAM, LCT, LIPA, LTA, MAG, MCL1, MLC1, MVP, NAT2, NBN, NDP, NGB, NOTCH1, NOTCH3, NQO1, NSF, NT5C2, NTRK3, OPRL1, P2RY1, PDGFRB, PIN1, PORCN, PPIF, PRKCB, PROC, PSMB8, PTGS1, RETN, RHOA, RIT2, ROCK1, RPE, RPS6KB1, RYR1, SCARB1, SELP, SERPINB3, SERPINE2, SIAH1, SIRT3, SLC1A1, SLC1A6, SLC29A1, SLC2A1, SLC2A9, SLC6A9, SLC7A11, SMOX, SRF, SSTR1, STMN1, SV2A, TBX21, TERT, TSC2, TST, TXN, VIM, WAS

Column: 41398_2020_827_MOESM5_ESM.xlsx-WDD_drugs_submitted_to_prioritization-GENE
Caption: hubs are potential drug targets since they may influence the expression of several other genes5**2**  Table S2
Genes (71): ADA, ADRA2C, AGT, AHR, AKR1B1, AMBP, ANXA5, CACNA1H, CASR, CBS, CD33, CD34, CDH1, CDK9, CEACAM5, CLCN1, CLEC7A, CRTC1, CSF1R, CTLA4, CYP17A1, CYP1A2, CYP2C19, DLD, ELANE, ERBB2, FASN, FN1, HSD11B1, HSPA5, HSPG2, HTR3A, IL13, IMMT, INPP5D, IRF6, KCNH2, KCNJ2, KLK3, LCT, LIPA, LTA, MAG, MCL1, MLC1, NDP, NOTCH3, NT5C2, OPRL1, P2RY1, PDGFRB, PGC, PIN1, PORCN, PROC, PSMB8, PTGS1, PTS, RETN, ROCK1, RPE, SELP, SERPINA1, SERPINB3, SIAH1, SLC2A1, SLC6A9, SMOX, SV2A, TXN, WAS

Column: 41398_2020_827_MOESM5_ESM.xlsx-OpenTargets_potential_novel_PND_drugs-Gene
Caption: hubs are potential drug targets since they may influence the expression of several other genes5**2**  Table S2
Genes (69): ADORA2B, ADORA3, ALOX5AP, APOB, ATP2A2, ATP4A, BACE1, BCAM, BHMT2, CACNA1A, CACNA1H, CACNA2D2, CACNA2D3, CACNG4, CAST, CDC25A, CDC25B, CDK20, CDK5, CHRNA2, CHRNA9, CNTN1, CSF3R, CUL3, DAO, DDR1, DENND1A, EPHA1, FAAH, FGF14, FGFR3, FURIN, GABBR2, GAK, GRN, HCRTR1, HLA-DQA1, HLA-DRA, HRH3, IL2RA, IL6R, IMPDH1, INPP5F, KCNK3, MADD, MEIS2, NISCH, PDE2A, PDE4A, PDE6A, PDGFRB, PICALM, PINK1, POLA1, POLE3, PTK2B, PTN, RGS4, RXRA, SCTR, SLC29A1, SLC6A9, SNAP91, STAT4, SYNE1, TLR4, TMEM106B, TNXB, ZKSCAN3

Column: 41398_2020_827_MOESM4_ESM.xlsx-WDD_exclusive_coexpressed_genes-Source
Caption: and that were coexpressed in brain tissue of PND patients according to Gandal et al.**1**  Table S1
Genes (443): A2M, ABCA7, ABCD1, ACAT1, ACP1, ADA, ADAM10, ADAMTS12, ADD3, ADRA2C, ADSS2, AGRN, AGT, AHR, AKR1B1, ALOX12, ALOX15, ALX4, AMBP, AMPD1, ANXA5, ANXA6, AOC3, APBA2, APBB1, APBB2, APLP1, APOA4, ARFGAP1, ARFGEF1, ARHGAP32, ARHGAP33, ARR3, ASTN2, ATG5, ATN1, ATP2B2, ATP5F1A, AZU1, BCKDK, BEST1, BIN1, BLVRA, BNIP3L, C4BPB, C5, CACNA1H, CACNA1I, CACNB2, CADPS2, CALCA, CALML5, CAMK2B, CAMKK2, CAPN2, CASR, CBR1, CBS, CC2D1A, CCKAR, CCNB1, CCNC, CD14, CD33, CD34, CD3D, CD40, CD44, CD55, CDH1, CDH15, CDK4, CDK9, CDKN1B, CEACAM5, CETN1, CHD8, CHM, CHMP2B, CIB1, CLCN1, CLEC7A, CNP, COL2A1, CPLX2, CRHR2, CRMP1, CRTC1, CRY2, CRYM, CSF1R, CTLA4, CTSC, CTSG, CXXC1, CYP17A1, CYP19A1, CYP1A2, CYP2C19, CYP46A1, DBI, DBN1, DCLK1, DCX, DDR1, DEAF1, DGCR2, DGCR6, DIXDC1, DLC1, DLD, DLG1, DNASE1, DPP6, EFR3A, EIF4G1, ELANE, ENDOG, EPHA1, EPHA4, ERBB2, ERBB3, FA2H, FANCC, FASN, FBXO2, FBXO7, FERMT2, FEZ1, FGA, FGF1, FGF14, FN1, FOLR2, FOXA2, FST, FURIN, FXYD6, GAB2, GABRD, GAD2, GAK, GAL3ST1, GALR3, GDF2, GDF5, GEM, GGA3, GIT1, GJD2, GLP1R, GLRX, GLS2, GM2A, GPC4, GPER1, GPR39, GPR50, GPX4, GRIA4, GRIN2C, GSN, GULP1, H2AZ1, HAP1, HBEGF, HDAC2, HDAC3, HDAC5, HDC, HHEX, HIF1A, HIF3A, HIP1, HIP1R, HIVEP2, HMGA1, HOXA1, HOXB1, HOXD13, HSD11B1, HSPA5, HSPB1, HSPG2, HTR3A, HTRA1, IDO1, IDUA, IFI16, IFT57, IGF2, IGFBP2, IGFBP7, IL13, IL3, IL33, IMMT, IMPA1, INPP5D, IPO5, IREB2, IRF6, ITGB3, ITPR1, JPH3, KCNH2, KCNJ2, KCNN3, KCNN4, KCNQ2, KCNQ3, KDM6A, KIF1A, KLK3, KPNA3, L1CAM, LAMP2, LCT, LGALS3, LGMN, LHB, LILRB3, LIPA, LMO3, LRP1, LRRK1, LRTM1, LSAMP, LSM2, LTA, MAD1L1, MAG, MAGED1, MAP1S, MAP4K4, MAPK10, MARK2, MCL1, MED12, MEF2D, MEIS2, MGAT3, MLC1, MMP24, MOG, MTSS1, MVP, MYT1L, NAE1, NAT2, NBEA, NBN, NCAN, NCSTN, NDE1, NDEL1, NDP, NEDD4L, NEFH, NEFL, NEFM, NEIL1, NEUROG1, NF2, NGB, NLGN1, NOS1AP, NOTCH1, NOTCH3, NPAS3, NPTXR, NQO1, NR1H2, NR2E1, NRG2, NRXN2, NRXN3, NSF, NT5C2, NTRK3, NUCB1, OLIG2, OPRL1, P2RY1, PAFAH1B1, PAX6, PCM1, PCNT, PDE2A, PDE9A, PDGFRB, PEBP1, PEPD, PGC, PGRMC1, PHF1, PID1, PIN1, PITPNM1, PITX1, PITX3, PKD1, PLCB1, PLD3, PLTP, PLXNA2, PMEL, POLB, PORCN, POU3F1, PPIF, PPM1D, PPP1R3C, PRDX6, PRKCB, PRKCZ, PROC, PRODH, PRODH2, PSMB8, PSPN, PTGS1, PTK2, PTK2B, PTPRZ1, PTS, PZP, QKI, RAB11A, RAB11FIP5, RAB29, RAB5A, RAP1A, RAPGEF6, RBFOX1, RETN, RHOA, RIT2, RNF11, RNF41, ROBO1, ROCK1, RPE, RPS6KB1, RTN3, RYR1, S1PR1, SCAP, SCARB1, SCARB2, SDC2, SDS, SELP, SERPINA1, SERPINA5, SERPINB3, SERPINB6, SERPINE2, SETD1A, SH3GLB1, SHANK1, SIAH1, SIRPB1, SIRT3, SKAP2, SLC11A2, SLC18A3, SLC19A1, SLC1A1, SLC1A6, SLC25A12, SLC27A5, SLC29A1, SLC2A1, SLC2A9, SLC39A8, SLC6A9, SLC7A11, SLC7A2, SLC9A6, SMOX, SNAP91, SNCAIP, SNCB, SNCG, SOX10, SPDEF, SPHK1, SRF, SSTR1, STMN1, STMN2, STXBP1, SUMO1, SV2A, SYN1, SYNE1, TAC1, TAP1, TBR1, TBX1, TBX21, TBX5, TCAP, TCF7L2, TEF, TERT, THOP1, TLE1, TLR3, TMBIM6, TMEM106B, TNNT2, TNXB, TP73, TPPP, TREM1, TREML2, TRPM2, TSC2, TSPAN32, TSPAN6, TST, TXN, TYK2, UBE2K, UBQLN2, UBR5, UCN, UCP2, ULK1, VASH1, VDAC1, VIM, VPS13C, VRK1, VRK2, WAS, WDFY3, XK, XRCC6, YWHAZ, ZDHHC17

Column: 41398_2020_827_MOESM4_ESM.xlsx-OpenTargets_exclusive_coexpressed_genes-Source
Caption: and that were coexpressed in brain tissue of PND patients according to Gandal et al.**1**  Table S1
Genes (200): ABCA1, ABCA7, ADAM10, ADORA2B, ADORA3, AKAP6, ALOX5AP, APH1A, APH1B, APOB, ARFGAP2, ASTN2, ATP13A2, ATP2A2, ATP4A, AUTS2, AVPR1B, AVPR2, BACE1, BBX, BCAM, BCKDK, BHMT2, BIN1, BNIP3L, CACNA1A, CACNA1E, CACNA1H, CACNA2D2, CACNA2D3, CACNB1, CACNB3, CACNG1, CACNG2, CACNG3, CACNG4, CACNG5, CAPN1, CAPN2, CAPNS1, CAST, CBLC, CD33, CDC25A, CDC25B, CDK20, CDK5, CHD8, CHI3L1, CHRNA2, CHRNA3, CHRNA9, CHRND, CHRNE, CLCN3, CLPTM1, CNTN1, CSF3R, CUL3, CYP7B1, DAGLA, DAO, DBN1, DDR1, DENND1A, DGKQ, DGKZ, EIF4G1, ELAVL2, ELAVL4, EMX1, EPHA1, FAAH, FADS1, FADS2, FAM184A, FAN1, FBXO7, FGF14, FGFR3, FURIN, FXR1, GABBR2, GAK, GALNT10, GRM2, GRM3, GRN, HCRTR1, HIVEP2, HLA-DMA, HLA-DMB, HLA-DQA1, HLA-DRA, HRH3, HTRA2, IL2RA, IL6R, IMPDH1, INPP5D, INPP5F, IQSEC2, KCNK3, KCNV1, KLC1, LHPP, LRRN2, MADD, MAN2A1, MARK4, MECP2, MEIS2, MS4A6A, NCAN, NCSTN, NISCH, NOTCH3, NOTCH4, NRGN, NRXN2, NRXN3, NSF, NT5C2, OARD1, OR12D3, PARK7, PAX5, PCDH9, PDE1A, PDE1B, PDE1C, PDE2A, PDE4A, PDE6A, PDE6B, PDE6G, PDE8A, PDE8B, PDE9A, PDGFRB, PICALM, PINK1, PJA1, PLCH2, POLA1, POLE3, PPP1R10, PRDX1, PRDX2, PRKD1, PRNP, PRODH, PRRC2A, PSEN1, PTGIS, PTK2B, PTN, RBFOX1, RGS4, RIT2, RXRA, RXRB, RXRG, SCTR, SETD1A, SF3B1, SH3GL2, SHANK1, SLC12A5, SLC17A3, SLC17A4, SLC1A1, SLC29A1, SLC39A8, SLC6A9, SLC9A6, SNAP91, SNCAIP, SNCB, SNX19, SOX5, SRPK2, STAT4, SYN2, SYNE1, TAOK2, TBR1, TLR4, TMCO1, TMEM106B, TNXB, TOMM40, TREM2, TRIM10, TRIM8, UCHL1, VPS13C, ZEB2, ZKSCAN3, ZNF536

Column: 41398_2020_827_MOESM7_ESM.xlsx-Selected_drugs-TARGET_GENE
Caption: with WDD was applied to find suitable candidates for drug repositioning for PNDs (Fig. **4**)  Table S4
Genes (31): ADRA2C, AHR, CACNA1H, CASR, CD33, CDH1, CEACAM5, CLCN1, CRTC1, CSF1R, CYP17A1, CYP2C19, ERBB2, FASN, FN1, HSPA5, HTR3A, IL13, INPP5D, KCNJ2, MAG, MCL1, OPRL1, PDGFRB, PTGS1, RETN, ROCK1, SELP, SIAH1, SLC6A9, SV2A

Column: 41398_2020_827_MOESM6_ESM.xlsx-False_gene-diseases_edges-Gene
Caption: From the gene–PND network (Fig. **3**)  Table S3
Genes (14): AKR1B1, AMBP, CYP1A2, ELANE, IRF6, LIPA, NDP, NT5C2, PGC, PORCN, PSMB8, PTS, RPE, WAS

Column: 41398_2020_827_MOESM6_ESM.xlsx-False_drug-gene_edges-Gene
Caption: From the gene–PND network (Fig. **3**)  Table S3
Genes (12): ADA, ANXA5, CTLA4, HSD11B1, HSPG2, IL13, KCNH2, KLK3, LTA, MAG, PIN1, SLC2A1
